Paper: PMC12416030
Gene lists read by software from the paper's tables and supplementary files (Rummagene). Names were converted to human gene symbols, whatever the organism studied; row order is not kept.

Column: IANN_A_2553220_SM1452.xlsx-Table_S5-SMGs
Genes (78): PKHD1L1, FLG, KRT86, PLXNB3, MAPK6, AHNAK, SMG7, CSH1, CFAP73, IRF2BPL, WBP1, GART, SEC24A, TDRD6, PRDM9, TBP, PDE4DIP, FBRS, MICAL2, ATR, HSD17B4, SMAP1, LILRB1, TNK2, CCNB3, GTF2I, HSD17B6, LRRTM3, ANKRD30A, DEUP1, SIK1, JPH4, SENP2, AQP12A, FOXG1, SINHCAF, FLT3LG, CLEC4M, ACAN, PLEKHH3, FCGR3A, MINAR1, RIOK1, DGKZ, DHX34, CTSA, KIAA1328, CCDC150, ARMC3, DLAT, TMEM97, FOCAD, RAPGEF6, RBBP8, ZNF728, PCDHB4, NLRP2, CACNA1A, NBPF10, NBPF9, OR7E24, APOL1, SP8, AAK1, PAK4, UBR1, ERN1, NCAM1, SKIDA1, NACAD, PCDHA9, CSPG4, MLXIPL, POU2F2, FOXD4L3, GBP3, TRIM49, DNAH8
